Paper: PMC5887881
Source: Rummagene, which extracts columns of genes from supplementary tables. Genes are given as human symbols even where the study used another organism, and not in the table's order.

Column: BPA-28-155.nxml--Gene
Caption: Of the **3**  Mutations and recurring, common single nucleotide polymorphisms identified by next generation sequencing in a study of nine multinodular vacuolating neuronal tumoursSUFUEZH2DEPDC5NPRL3CICPIK3CASMO6TP53
Genes (8): CIC, DEPDC5, EZH2, NPRL3, PIK3CA, SMO, SUFU, TP53

Column: BPA-28-155-s001.docx-0-Gene
Caption: Table S2. Less frequent variants identified on NGS of eight cases of MNVT. 11 different polymorphism were identified involving 8 of the 33 genes tested  Click here for additional data file
Genes (8): AKT3, DEPDC5, H3C3, IDH1, KDM6A, PIK3CA, PTCH1, SMARCA4
